Source: Rummagene, which extracts columns of genes from supplementary tables. Genes are given as human symbols even where the study used another organism, and not in the table's order.

Genes (32): ADH6 FABP1 RNASET2 NDRG1 P4HA1 S100A11 FERMT1 CRIP2 TFPI LNPK NADK2 CPLX2 ALDH6A1 SERPINA3 TF FGA TAGLN2 ACSM2A UGT2A3 TUBB3 BDH1 CPQ PFKFB4 HSPA12A ALDOC SERPINE1 IGFBP1 NDRG2 FAM162A ADH4 NEU1 CLU
Column: 41598_2017_Article_5419.nxml--Protein_IDs
Caption: proteins and 110 down-regulated proteins were identified (Table 1 and Supplementary Tables S1 and S**2**)  Information of up or down-regulated proteins in both experimentsL/HQ14764SERPINA3Galectin-1TUBB3NEU1CPLX2FERMT1TAGLN2CRIP2S100A11HSPA12AP04004CLUNDRG1FGARNASET2BDH1P4HA1ACSM2APFKFB4IGFBP1TFPISERPINE1KIAA1715NADKD1TFFABP1ADH4ALDH6A1CPQNDRG2ALDOCADH6FAM162AUGT2A3

Paper: PMC5507876
